Paper: PMC7278727
Source: Rummagene, which extracts columns of genes from supplementary tables. Genes are given as human symbols even where the study used another organism, and not in the table's order.

Column: antioxidants-09-00416.nxml--Identifier
Caption: the expression trends of the chosen genes matched with those observed by the RNA-Seq (**Table 2**)  Features of primers for qRT-PCR of ten selected genes. Table lists attributes of primers used for qRT-PCR validation of ten selected lncRNAsENSG00000130779ENSG00000100650ENSG00000178878ENSG00000254087ENSG00000152689ENSG00000115232ENSG00000004799ENSG00000118515ENSG00000155629ENSG00000118785
Genes (23): ANKH ARHGAP21 AUTS2 CAND1 CTIF EPS15 FBXW2 FMNL2 GALNT10 GFPT1 GLO1 IPO7 LMBRD1 MCPH1 MORC4 MRPS33 MYO18A NFIA PTPN13 RFFL SIK3 SRGAP1 UBC
